Paper: PMC2888582
Source: Rummagene, which extracts columns of genes from supplementary tables. Genes are given as human symbols even where the study used another organism, and not in the table's order.

Column: pone.0011240.s005.xls-Sheet1-Unnamed_2
Caption: (23 were greater and 6 lower in the cumulus cells compared to GV oocytes [**Table S4**)  Proteins involved in cell-to-cell signaling biological process.(0.04 MB XLS)  Click here for additional data file
Genes (89): ACAT2 ACR ACTB ACTN4 ACTR3 AFDN AIMP1 ALOX12 ANXA1 ANXA5 APOH B4GALT1 BCAP31 C1QBP C3 CALD1 CALR CAPNS1 CCND1 CD58 CD9 CFL1 CFL2 CTNNB1 CTSV DAG1 DCN DPYSL2 EGFR EPHA2 F2 FGG GDF9 GJA1 GNAI2 GNB1 GNG5 GNPNAT1 HIF1A HMGB1 IGF2R ITGA2 ITGAV ITGB1 ITGB2 ITGB3 LCK MERTK MFGE8 MIF MRC2 MYL12A NFE2 NPC1 PDIA3 PECAM1 PHB1 PHB2 PIK3R2 PNN POSTN PPIB PPP1CA PPP2R1A PRDX2 RAB21 RACK1 RAP1B RHOA SMAD2 SOD2 TFRC TGM2 TPM2 TPM3 TXN VANGL1 VCAM1 VCL VDAC1 VDAC3 VIM VTN YWHAB YWHAQ YWHAZ ZAP70 ZP2 ZP3
